Paper: PMC10644542
Gene lists read by software from the paper's tables and supplementary files (Rummagene). Names were converted to human gene symbols, whatever the organism studied; row order is not kept.

Column: 12876_2023_Article_3026.nxml--Gene
Caption: of b-actin was set as the internal control. The primers are listed in Table **1**  Primers used for quantitative real-time PCRACADVLACAT1ACSL3ADH4ECI1β-Actin
Genes (5): ACAT1, ACADVL, ACSL3, ECI1, ADH4
